Paper: PMC4611237
Source: Rummagene, which extracts columns of genes from supplementary tables. Genes are given as human symbols even where the study used another organism, and not in the table's order.

Column: hdy201542a.nxml--Geneb
Caption: It is noteworthy that a series of genes associated with pigmentation were summarized in **Table 3**  A partial list of candidate genes revealed by DCMS analysesaDCTTYROSTM1OTX2MC1RMITFASIPEDN3BCO2
Genes (9): ASIP, BCO2, DCT, EDN3, MC1R, MITF, OSTM1, OTX2, TYR
